Source: Rummagene, which extracts columns of genes from supplementary tables. Genes are given as human symbols even where the study used another organism, and not in the table's order.

Genes (726): ACE ACHE ACP1 ACP5 ACP6 ADA2 ADAM12 ADAM19 ADAM22 ADAM23 ADAMTS13 ADGRE2 ADH4 ADH5 ADH7 ADIPOQ ADM AFM AFP AGT AHSG AKR1A1 AKR1B1 AKR1C1 AKR7A2 ALCAM ALDH3A1 ALPG ALPP AMY1A AMY2B ANG ANGPTL1 AOC1 AP1G2 APCS APMAP APOA1 APOA5 APOB APOBEC3G APOF APOH APOL1 ARFIP1 ARHGAP1 ARSB ART3 ART4 ASIP ASPH ASPN ATP1B2 AZU1 B3GALT6 B3GAT3 B3GLCT B3GNT8 B4GALT1 B4GALT2 B4GALT6 BCAN BOC BPI BPIFA2 BPIFB1 BPNT2 BST1 BTD BTNL8 C1QC C1QL1 C1QTNF3 C1QTNF5 C1RL C1orf56 C3 C4BPA C5 C7 C9 CA1 CA10 CA13 CA3 CA6 CA8 CACNA2D3 CALCOCO2 CAPG CASP3 CBLN1 CBLN4 CBR1 CBR3 CCDC126 CCL14 CCL15 CCL16 CCL18 CCL23 CCL25 CCL27 CCL3L1 CCL4 CCL4L1 CCL5 CCL8 CCN2 CCN4 CCN5 CCNH CD14 CD177 CD200R1 CD274 CD300A CD300C CD300E CD33 CD48 CD55 CD59 CD5L CD7 CD8A CDCP1 CDH11 CDNF CDON CEL CFH CFHR1 CFHR4 CFHR5 CFI CHIT1 CHL1 CHRDL2 CHST12 CHST9 CKM CLEC11A CLEC12A CLEC1B CLEC3B CLEC4C CLIC5 CLMP CLN5 CLPS CNDP1 CNP CNTFR CNTN1 CNTN2 CNTN4 CNTN5 CNTNAP2 COCH COL15A1 COL18A1 COL6A1 COLEC12 CP CPA4 CPB1 CPB2 CPM CPNE1 CPQ CPXM1 CPZ CREB3L4 CREG1 CRELD1 CRHBP CRISP2 CRISPLD2 CRLF1 CROT CRP CRTAC1 CRTAM CRYZ CSF1 CSF2RB CSGALNACT2 CST1 CST2 CST3 CST4 CST5 CST6 CST7 CTRB1 CTSB CTSC CTSD CTSF CTSH CTSS CXCL10 CXCL11 CXCL16 CXCL6 CYB5D2 CYTL1 DCBLD2 DEFA1 DEFB1 DEFB104A DKK1 DKK2 DKK3 DLK1 DLL1 DNAJC30 DNER DPEP1 DPP7 DPT DSC2 DSG2 DUT DYNLL2 EBI3 ECH1 ECM1 EDAR EFEMP1 EGF EMILIN3 ENDOU ENPP5 ENPP7 ENTPD1 ENTPD5 EPHA2 EPHB2 EPHB6 ERAP1 ERAP2 ERLEC1 ERO1B ESAM ESD EVA1C F10 F11 F13B F7 FABP1 FAH FAM151A FAM171B FAM20A FAM3B FAM3D FBLN1 FCER2 FCGR2B FCGR3B FCN1 FCN2 FCN3 FCRL1 FCRL3 FCRL4 FCRL6 FETUB FGF2 FGFBP3 FGFR3 FGL1 FKBP7 FLRT2 FLRT3 FLT4 FMOD FN1 FRZB FSTL1 FTCD FUT3 FUT5 FUT8 GAA GALNT16 GALP GDI2 GFRA1 GFRA2 GFRAL GGH GHR GKN2 GLCE GLO1 GLRX2 GLTPD2 GNLY GNMT GNPTG GNRH2 GP1BA GP5 GP6 GPC1 GPC5 GPNMB GPX7 GRAMD1C GRN GSN GSTA1 GSTM3 GSTO1 GSTP1 GZMM H6PD HAVCR2 HBZ HDGF HDHD2 HGFAC HIBCH HP HPGDS HPSE HPX HS6ST1 HSD17B14 HSP90B1 HSPB1 ICAM1 ICAM5 ICOSLG IDO1 IDUA IFI16 IFNAR1 IFNLR1 IGDCC4 IGF2R IGFBP5 IGFBP7 IGFLR1 IGLL1 IL10RB IL11RA IL12B IL12RB2 IL15RA IL16 IL17RA IL17RB IL17RD IL18 IL18R1 IL18RAP IL1R1 IL1R2 IL1RAP IL1RN IL23R IL27RA IL36R IL5RA IL6ST IL7 IL7R INPP5B ISG15 ISLR2 ITIH2 ITIH5 JAM3 KDR KIAA1549L KIAA2013 KLK10 KLK13 KLK7 KLK8 KLRB1 KNG1 KYAT3 LAG3 LAMC2 LANCL1 LBP LCT LEAP2 LECT2 LEPR LGALS2 LGALS3 LGALS3BP LGALS4 LGALS9 LGMN LHB LILRA3 LILRA4 LILRA5 LILRA6 LILRB1 LILRB2 LILRB5 LIPN LMAN2L LMNB1 LPA LRIG3 LRP11 LRP12 LRP8 LRPAP1 LRRC15 LRRC4C LRRN1 LSAMP LY9 LYVE1 MAN1A2 MAN1C1 MAN2B2 MANBA MANEA MANF MANSC1 MANSC4 MAPK13 MAPKAPK2 MATN4 MBL2 MCAM METTL24 MFAP2 MFGE8 MGAT2 MGAT4B MGP MIA MMP1 MMP10 MMP12 MMP7 MMP8 MMP9 MPO MRC2 MSMB MTHFS MTRF1L MXRA7 MYORG NAAA NAGK NAGPA NCAM1 NCAM2 NCR1 NEGR1 NELL1 NEO1 NFASC NID2 NLGN2 NMB NMRAL1 NOG NPNT NPPB NPTX1 NPTXR NPW NQO1 NQO2 NRP1 NRP2 NT5C NTM NTN1 NTN4 NTNG1 NTRK3 NUDT12 NUDT9 OAF OAS1 OBP2B OLFM1 OLFM2 ORM1 OSCAR OSMR OXT PAM PATE4 PCBD1 PCDH9 PCOLCE PCOLCE2 PCSK1 PCSK9 PCYOX1 PDCD1LG2 PDCD5 PDE5A PDGFD PDGFRB PDIA3 PDIA5 PDLIM4 PEAR1 PEBP1 PENK PF4V1 PGLYRP1 PGLYRP2 PGM1 PI3 PIANP PIGR PIP PKDCC PLA2G2A PLA2R1 PLAT PLAU PLAUR PLEKHA7 PLG PLXNA1 PLXNB2 PLXNC1 PNLIPRP2 POFUT1 POFUT3 POGLUT1 POGLUT3 POMGNT2 POSTN PPA1 PPID PPIE PPIL1 PPT1 PRCP PRDX6 PREP PROK2 PRSS22 PRSS57 PRTN3 PRXL2A PSAP PSAPL1 PSG3 PSG4 PSMB1 PTGDS PTGFRN PTGR1 PTHLH PTN PTPRU PXDN PYY PZP QDPR QPCT QPCTL QSOX1 QSOX2 RAB6B RARRES1 RARRES2 RBP4 RECQL REG1A REG3G REG4 RELT RET RETN RFESD RGMA RGMB RIDA RMDN1 RNASE1 RNASE2 RNASE3 RNASE4 RNASE6 RNPEP ROR1 RPN1 RRM2B RSPO3 RSPO4 RTN4R S100A4 S100A7 SCARF1 SCARF2 SCG3 SCUBE1 SECTM1 SELL SELP SELPLG SEMA3C SEMA3E SEMA3G SEMA4C SEMA4D SEMA5A SERPINA1 SERPINA11 SERPINA3 SERPINA4 SERPINE2 SERPINF1 SERPINF2 SFRP4 SFTPB SHANK3 SHBG SHMT1 SIGLEC12 SIGLEC14 SIGLEC6 SIGLEC7 SIGLEC9 SIRPA SIRPB1 SIRPG SLAMF7 SLITRK3 SMOC1 SMPD1 SNCA SOD3 SPARCL1 SPATA20 SPINK1 SPINK2 SPINK5 SPINK6 SPINT2 SPINT3 SPOCK2 SPOCK3 SPON1 SPON2 SRL ST3GAL1 ST3GAL6 ST6GALNAC6 SULT2A1 SVEP1 SWAP70 TAPBPL TCN1 TCN2 TEK TEPSIN TF TFF1 TGFB1 TGFBI THBS2 THBS4 THSD1 TIE1 TIMP2 TIMP3 TIMP4 TIRAP TMEM106B TMEM132A TMEM132C TMEM132D TMEM190 TNFAIP6 TNFRSF10B TNFRSF11A TNFRSF19 TNFRSF6B TPST1 TPST2 TREM1 TREM2 TREML1 TREML2 TXNDC15 TYMP TYRO3 UBASH3B UCMA UGT1A6 ULBP3 UNC5C UNC5D UROS UST UXS1 VAV1 VEGFA VEGFC VIT VSIR VWA2 VWC2 WARS1 WFDC1 WFDC5 WFIKKN1 WFIKKN2 XCL1 XXYLT1 ZG16B
Column: 42003_2024_7403_MOESM4_ESM.xlsx-2-Unnamed_1

Genes (722): ACE ACHE ACP1 ACP5 ACP6 ADA2 ADAM12 ADAM19 ADAM22 ADAM23 ADAMTS13 ADGRE2 ADH4 ADH5 ADH7 ADIPOQ ADM AFM AFP AGT AHSG AKR1A1 AKR1B1 AKR1C1 AKR7A2 ALCAM ALDH3A1 ALPG ALPP AMY1A AMY2B ANG ANGPTL1 AOC1 AP1G2 APCS APMAP APOA1 APOA5 APOB APOBEC3G APOF APOH APOL1 ARFIP1 ARHGAP1 ARSB ART3 ART4 ASIP ASPH ASPN ATP1B2 AZU1 B3GALT6 B3GAT3 B3GLCT B3GNT8 B4GALT1 B4GALT2 B4GALT6 BCAN BOC BPI BPIFA2 BPIFB1 BPNT2 BST1 BTD BTNL8 C1QC C1QL1 C1QTNF3 C1QTNF5 C1RL C1orf56 C3 C4BPA C5 C7 C9 CA1 CA10 CA13 CA3 CA6 CA8 CACNA2D3 CALCOCO2 CAPG CASP3 CBLN1 CBLN4 CBR1 CBR3 CCDC126 CCL14 CCL16 CCL18 CCL23 CCL25 CCL27 CCL3L3 CCL4 CCL5 CCL8 CCN2 CCN3 CCN4 CCN5 CCNH CD14 CD177 CD200R1 CD274 CD300A CD300C CD300E CD33 CD48 CD55 CD59 CD5L CD7 CD8A CDCP1 CDH11 CDNF CDON CEL CFH CFHR1 CFHR4 CFHR5 CFI CHIT1 CHL1 CHRDL2 CHST12 CHST9 CKM CLEC11A CLEC12A CLEC1B CLEC3B CLEC4C CLIC5 CLMP CLN5 CLPS CNDP1 CNTFR CNTN1 CNTN2 CNTN4 CNTN5 CNTNAP2 COCH COL15A1 COL18A1 COL6A1 COLEC12 CP CPA4 CPB1 CPB2 CPM CPNE1 CPQ CPXM1 CPZ CREB3L4 CREG1 CRELD1 CRHBP CRISP2 CRISPLD2 CRLF1 CROT CRP CRTAC1 CRTAM CRYZ CSF1 CSF2RB CSGALNACT2 CST1 CST2 CST3 CST4 CST5 CST6 CST7 CTRB1 CTSB CTSC CTSD CTSF CTSH CTSS CXCL10 CXCL11 CXCL16 CXCL6 CYB5D2 CYTL1 DCBLD2 DEFA1 DEFB1 DEFB104A DKK1 DKK2 DKK3 DLK1 DLL1 DNAJC30 DNER DPEP1 DPP7 DPT DSC2 DSG2 DUSP13B DUT DYNLL2 EBI3 ECH1 ECM1 EDAR EFEMP1 EGF EMILIN3 ENDOU ENPP5 ENPP7 ENTPD1 ENTPD5 EPHA2 EPHB2 ERAP1 ERAP2 ERLEC1 ERO1B ESAM ESD EVA1C F10 F11 F13B F7 FABP1 FAH FAM151A FAM171B FAM20A FAM3B FAM3D FBLN1 FCER2 FCGR2B FCGR3B FCN1 FCN2 FCN3 FCRL1 FCRL3 FCRL4 FCRL6 FETUB FGF2 FGFBP3 FGFR3 FGL1 FKBP7 FLRT2 FLRT3 FLT4 FMOD FN1 FRZB FSTL1 FTCD FUT3 FUT5 FUT8 GAA GALNT16 GALP GDI2 GFRA1 GFRA2 GFRAL GGH GHR GKN2 GLCE GLO1 GLRX2 GLTPD2 GNLY GNMT GNPTG GNRH2 GP1BA GP5 GP6 GPC1 GPC5 GPNMB GPX7 GRAMD1C GRN GSN GSTA1 GSTM3 GSTO1 GSTP1 GZMM H6PD HAVCR2 HBZ HDGF HDHD2 HGFAC HIBCH HP HPGDS HPSE HPX HS6ST1 HSD17B14 HSP90B1 HSPB1 ICAM1 ICAM5 ICOSLG IDO1 IDUA IFI16 IFNAR1 IFNLR1 IGDCC4 IGF2R IGFBP5 IGFBP7 IGFLR1 IGLL1 IL10RB IL11RA IL12B IL12RB2 IL15RA IL16 IL17RA IL17RB IL17RD IL18 IL18R1 IL18RAP IL1R1 IL1R2 IL1RAP IL1RN IL23R IL27RA IL36R IL5RA IL6ST IL7 IL7R INPP5B ISG15 ISLR2 ITIH2 ITIH5 JAM3 KDR KIAA1549L KIAA2013 KLK10 KLK13 KLK7 KLK8 KLRB1 KNG1 KYAT3 LAG3 LAMC2 LANCL1 LBP LCT LEAP2 LECT2 LEPR LGALS2 LGALS3 LGALS3BP LGALS4 LGALS9 LGMN LHB LILRA4 LILRA5 LILRA6 LILRB1 LILRB2 LILRB5 LIPN LMAN2L LMNB1 LPA LRIG3 LRP11 LRP12 LRP8 LRPAP1 LRRC15 LRRC4C LRRN1 LSAMP LY9 LYVE1 MAN1A2 MAN1C1 MAN2B2 MANBA MANEA MANSC1 MANSC4 MAPK13 MAPKAPK2 MATN4 MBL2 MCAM METTL24 MFAP2 MFGE8 MGAT2 MGAT4B MGP MIA MMP1 MMP10 MMP12 MMP7 MMP8 MMP9 MPO MRC2 MSMB MTHFS MTRF1L MXRA7 MYORG NAAA NAGK NAGPA NCAM1 NCAM2 NCR1 NEGR1 NELL1 NEO1 NFASC NID2 NLGN2 NMB NMRAL1 NOG NPNT NPPB NPTX1 NPTXR NPW NQO1 NQO2 NRP1 NRP2 NT5C NTM NTN1 NTN4 NTNG1 NTRK3 NUDT12 NUDT9 OAF OAS1 OBP2B OLFM1 OLFM2 ORM1 OSCAR OSMR OXT PAM PATE4 PCBD1 PCDH9 PCOLCE PCOLCE2 PCSK1 PCSK9 PCYOX1 PDCD1LG2 PDCD5 PDE5A PDGFD PDGFRB PDIA3 PDIA5 PDLIM4 PEAR1 PEBP1 PENK PF4V1 PGLYRP1 PGLYRP2 PGM1 PI3 PIANP PIGR PIP PKDCC PLA2G2A PLA2R1 PLAT PLAU PLAUR PLEKHA7 PLG PLXNA1 PLXNB2 PLXNC1 PNLIPRP2 POFUT1 POFUT3 POGLUT1 POGLUT3 POMGNT2 POSTN PPA1 PPID PPIE PPIL1 PPT1 PRCP PRDX6 PREP PROK2 PRSS22 PRSS57 PRTN3 PRXL2A PSAP PSAPL1 PSG3 PSG4 PSMB1 PTGDS PTGFRN PTGR1 PTHLH PTN PTPRU PXDN PYY PZP QDPR QPCT QPCTL QSOX1 QSOX2 RAB6B RARRES1 RARRES2 RBP4 RECQL REG1A REG3G REG4 RELT RET RETN RFESD RGMA RGMB RIDA RMDN1 RNASE1 RNASE2 RNASE3 RNASE4 RNASE6 RNPEP ROR1 RPN1 RRM2B RSPO3 RSPO4 RTN4R S100A4 S100A7 SCARF1 SCARF2 SCG3 SCUBE1 SECTM1 SELL SELP SELPLG SEMA3C SEMA3E SEMA3G SEMA4C SEMA4D SEMA5A SERPINA1 SERPINA11 SERPINA3 SERPINA4 SERPINE2 SERPINF1 SERPINF2 SFRP4 SFTPB SHANK3 SHBG SHMT1 SIGLEC12 SIGLEC14 SIGLEC6 SIGLEC7 SIGLEC9 SIRPA SIRPB1 SIRPG SLAMF7 SLITRK3 SMOC1 SMPD1 SNCA SOD3 SPARCL1 SPATA20 SPINK1 SPINK2 SPINK5 SPINK6 SPINT2 SPINT3 SPOCK2 SPOCK3 SPON1 SPON2 SRL ST3GAL1 ST3GAL6 ST6GALNAC6 SULT2A1 SVEP1 SWAP70 TAPBPL TCN1 TCN2 TEK TEPSIN TF TFF1 TGFB1 TGFBI THBS2 THBS4 THSD1 TIE1 TIMP2 TIMP3 TIMP4 TIRAP TMEM106B TMEM132A TMEM132C TMEM132D TMEM190 TNFAIP6 TNFRSF10B TNFRSF11A TNFRSF19 TNFRSF6B TPST1 TPST2 TREM1 TREM2 TREML1 TREML2 TXNDC15 TYMP TYRO3 UBASH3B UCMA UGT1A6 ULBP3 UNC5C UNC5D UROS UST UXS1 VAV1 VEGFA VEGFC VIT VSIR VWA2 VWC2 WARS1 WFDC1 WFDC5 WFIKKN1 WFIKKN2 XCL1 XXYLT1 ZG16B
Column: 42003_2024_7403_MOESM4_ESM.xlsx-2-Unnamed_10

Genes (645): ACE ACHE ACP1 ACP5 ACP6 ADA2 ADAM12 ADAM19 ADAM22 ADAM23 ADAMTS13 ADH4 ADH5 ADH7 ADIPOQ AFM AFP AGT AHSG AKR1A1 AKR1B1 ALCAM ALDH3A1 ALPG ALPP AMY1A AMY2B ANG ANGPTL1 AOC1 AP1G2 APCS APMAP APOA1 APOA5 APOB APOBEC3G APOF APOH APOL1 ARFIP1 ART3 ART4 ASIP ASPH ASPN ATP1B2 AZU1 B3GALT6 B3GLCT B3GNT8 B4GALT1 B4GALT2 B4GALT6 BCAN BOC BPI BPIFA2 BPIFB1 BPNT2 BST1 BTD BTNL8 C1QC C1QL1 C1QTNF3 C1QTNF5 C1RL C1orf56 C3 C4BPA C5 C7 C9 CA1 CA10 CA13 CA3 CA6 CA8 CACNA2D3 CALCOCO2 CAPG CASP3 CBLN1 CBLN4 CBR1 CBR3 CCDC126 CCL14 CCL15 CCL16 CCL18 CCL23 CCL25 CCL27 CCL3L1 CCL4 CCL4L1 CCL5 CCL8 CCN2 CCN4 CCN5 CCNH CD14 CD200R1 CD274 CD300A CD300C CD300E CD33 CD48 CD55 CD59 CD5L CD7 CDCP1 CDH11 CDNF CDON CEL CFH CFHR4 CFHR5 CFI CHIT1 CHL1 CHRDL2 CHST9 CKM CLEC11A CLEC12A CLEC1B CLEC3B CLEC4C CLIC5 CLMP CLN5 CNDP1 CNP CNTFR CNTN1 CNTN2 CNTN4 CNTN5 CNTNAP2 COCH COL15A1 COL18A1 COLEC12 CP CPA4 CPB1 CPB2 CPM CPNE1 CPQ CPZ CREB3L4 CREG1 CRHBP CRISP2 CRLF1 CROT CRP CRTAC1 CRTAM CRYZ CSF1 CSF2RB CSGALNACT2 CST1 CST2 CST3 CST4 CST5 CST6 CST7 CTRB1 CTSB CTSC CTSD CTSF CTSH CTSS CXCL10 CXCL11 CXCL6 CYB5D2 DCBLD2 DEFB1 DKK1 DKK2 DKK3 DLK1 DLL1 DNAJC30 DPP7 DPT DSC2 DUT EBI3 ECH1 ECM1 EDAR EFEMP1 EGF ENDOU ENPP5 ENPP7 ENTPD1 ENTPD5 EPHB2 EPHB6 ERAP1 ERAP2 ERLEC1 ERO1B ESAM ESD EVA1C F11 F13B F7 FABP1 FAH FAM151A FAM171B FAM20A FAM3B FAM3D FCER2 FCGR3B FCN1 FCN3 FCRL3 FCRL4 FCRL6 FETUB FGF2 FGFBP3 FGFR3 FGL1 FKBP7 FLRT2 FLRT3 FLT4 FMOD FN1 FRZB FSTL1 FTCD FUT3 FUT5 FUT8 GAA GALNT16 GALP GDI2 GFRA1 GFRA2 GFRAL GGH GKN2 GLCE GLO1 GLRX2 GLTPD2 GNLY GNMT GNPTG GNRH2 GP1BA GP5 GP6 GPC1 GPC5 GPNMB GPX7 GRAMD1C GRN GSN GSTA1 GSTO1 GSTP1 GZMM H6PD HBZ HDGF HDHD2 HGFAC HIBCH HP HPGDS HPSE HPX HS6ST1 HSP90B1 HSPB1 ICAM1 ICAM5 ICOSLG IDUA IFI16 IFNAR1 IFNLR1 IGDCC4 IGF2R IGFBP7 IGFLR1 IGLL1 IL10RB IL11RA IL12B IL12RB2 IL15RA IL16 IL17RA IL17RB IL17RD IL18 IL18R1 IL18RAP IL1R1 IL1R2 IL1RAP IL1RN IL23R IL27RA IL5RA IL6ST IL7 IL7R INPP5B ISG15 ISLR2 ITIH2 ITIH5 JAM3 KDR KIAA1549L KIAA2013 KLK13 KLK7 KLK8 KNG1 LAMC2 LEAP2 LECT2 LEPR LGALS2 LGALS3 LGALS3BP LGALS4 LGALS9 LGMN LHB LILRA4 LILRA5 LILRA6 LILRB1 LILRB2 LILRB5 LIPN LMAN2L LMNB1 LPA LRIG3 LRP11 LRP12 LRP8 LRPAP1 LRRC15 LRRC4C LRRN1 LSAMP LY9 LYVE1 MAN1A2 MAN1C1 MAN2B2 MANBA MANF MANSC1 MANSC4 MAPKAPK2 MATN4 MBL2 MCAM METTL24 MFAP2 MFGE8 MGAT2 MGAT4B MGP MIA MMP1 MMP10 MMP12 MMP7 MMP8 MMP9 MRC2 MTHFS MTRF1L MXRA7 MYORG NAAA NAGK NAGPA NCAM1 NCAM2 NEGR1 NELL1 NEO1 NFASC NMB NMRAL1 NOG NPNT NPPB NPTX1 NPTXR NPW NQO1 NRP1 NRP2 NT5C NTM NTN1 NTN4 NTNG1 NTRK3 NUDT12 NUDT9 OAF OAS1 OBP2B OLFM1 OLFM2 ORM1 OSCAR OSMR PAM PATE4 PCBD1 PCDH9 PCOLCE PCSK1 PCYOX1 PDCD1LG2 PDCD5 PDE5A PDGFD PDIA5 PDLIM4 PEAR1 PENK PF4V1 PGLYRP1 PGLYRP2 PGM1 PI3 PKDCC PLA2G2A PLA2R1 PLAT PLAU PLAUR PLEKHA7 PLG PLXNA1 PLXNB2 PLXNC1 PNLIPRP2 POFUT1 POFUT3 POGLUT1 POGLUT3 POMGNT2 POSTN PPA1 PPID PPIE PPT1 PRCP PRDX6 PREP PROK2 PRSS22 PRSS57 PRXL2A PSAP PSAPL1 PTGDS PTGFRN PTGR1 PTHLH PTN PTPRU PXDN PYY PZP QDPR QPCT QPCTL QSOX1 QSOX2 RAB6B RARRES1 RARRES2 RECQL REG1A REG3G REG4 RELT RET RETN RFESD RGMA RGMB RIDA RMDN1 RNASE1 RNASE2 RNASE3 RNASE4 RNASE6 RNPEP ROR1 RPN1 RRM2B RSPO3 RSPO4 RTN4R S100A4 S100A7 SCARF1 SCARF2 SCG3 SCUBE1 SECTM1 SELL SELP SELPLG SEMA3C SEMA3E SEMA3G SEMA4C SEMA4D SEMA5A SERPINA1 SERPINA11 SERPINA4 SERPINE2 SERPINF1 SERPINF2 SFTPB SHANK3 SHBG SHMT1 SIGLEC14 SIGLEC6 SIGLEC7 SIGLEC9 SIRPA SIRPB1 SIRPG SLAMF7 SLITRK3 SMOC1 SMPD1 SNCA SOD3 SPARCL1 SPATA20 SPINK1 SPINK2 SPINK5 SPINK6 SPINT2 SPINT3 SPOCK2 SPOCK3 SPON1 SPON2 ST3GAL1 ST3GAL6 SULT2A1 SVEP1 SWAP70 TAPBPL TCN1 TCN2 TEK TEPSIN TF TFF1 TGFB1 TGFBI THBS2 THBS4 THSD1 TIE1 TIMP2 TIMP3 TIMP4 TIRAP TMEM132A TMEM132C TMEM132D TMEM190 TNFAIP6 TNFRSF10B TNFRSF11A TNFRSF19 TPST1 TPST2 TREM1 TREM2 TREML1 TXNDC15 TYMP TYRO3 UBASH3B UCMA ULBP3 UNC5D UROS VAV1 VEGFA VEGFC VIT VSIR VWA2 VWC2 WARS1 WFDC1 WFDC5 WFIKKN1 WFIKKN2 XCL1 XXYLT1 ZG16B
Column: 42003_2024_7403_MOESM4_ESM.xlsx-3-Supplementary_Table_3_Results_and_IV_SNPs_of_the_primary_proteome-wide_MR_of_BCC

Genes (676): ACE ACHE ACP1 ACP5 ACP6 ADA2 ADAM12 ADAM19 ADAM22 ADAM23 ADAMTS13 ADGRE2 ADH4 ADH5 ADH7 ADIPOQ AFM AFP AGT AHSG AKR1A1 AKR1B1 ALCAM ALDH3A1 ALPG ALPP AMY1A AMY2B ANG ANGPTL1 AOC1 AP1G2 APCS APMAP APOA1 APOA5 APOB APOBEC3G APOF APOH APOL1 ARFIP1 ARHGAP1 ART3 ART4 ASIP ASPH ASPN ATP1B2 AZU1 B3GALT6 B3GLCT B3GNT8 B4GALT1 B4GALT2 B4GALT6 BCAN BOC BPI BPIFA2 BPIFB1 BPNT2 BST1 BTD BTNL8 C1QC C1QL1 C1QTNF3 C1QTNF5 C1RL C1orf56 C3 C4BPA C5 C7 C9 CA1 CA10 CA13 CA3 CA6 CA8 CACNA2D3 CALCOCO2 CAPG CASP3 CBLN1 CBLN4 CBR1 CBR3 CCDC126 CCL14 CCL15 CCL16 CCL18 CCL23 CCL25 CCL27 CCL3L1 CCL4 CCL4L1 CCL5 CCL8 CCN2 CCN4 CCN5 CCNH CD14 CD200R1 CD274 CD300A CD300C CD300E CD33 CD48 CD55 CD59 CD5L CD7 CDCP1 CDH11 CDNF CDON CEL CFH CFHR4 CFHR5 CFI CHIT1 CHL1 CHRDL2 CHST9 CKM CLEC11A CLEC12A CLEC1B CLEC3B CLEC4C CLIC5 CLMP CLN5 CNDP1 CNP CNTFR CNTN1 CNTN2 CNTN4 CNTN5 CNTNAP2 COCH COL15A1 COL18A1 COLEC12 CP CPA4 CPB1 CPB2 CPM CPNE1 CPQ CPZ CREB3L4 CREG1 CRHBP CRISP2 CRISPLD2 CRLF1 CROT CRP CRTAC1 CRTAM CRYZ CSF1 CSF2RB CSGALNACT2 CST1 CST2 CST3 CST4 CST5 CST6 CST7 CTRB1 CTSB CTSC CTSD CTSF CTSH CTSS CXCL10 CXCL11 CXCL6 CYB5D2 CYTL1 DCBLD2 DEFB1 DKK1 DKK2 DKK3 DLK1 DLL1 DNAJC30 DNER DPP7 DPT DSC2 DSG2 DUT DYNLL2 EBI3 ECH1 ECM1 EDAR EFEMP1 EGF EMILIN3 ENDOU ENPP5 ENPP7 ENTPD1 ENTPD5 EPHB2 EPHB6 ERAP1 ERAP2 ERLEC1 ERO1B ESAM ESD EVA1C F10 F11 F13B F7 FABP1 FAH FAM151A FAM171B FAM20A FAM3B FAM3D FCER2 FCGR3B FCN1 FCN2 FCN3 FCRL3 FCRL4 FCRL6 FETUB FGF2 FGFBP3 FGFR3 FGL1 FKBP7 FLRT2 FLRT3 FLT4 FMOD FN1 FRZB FSTL1 FTCD FUT3 FUT5 FUT8 GAA GALNT16 GALP GDI2 GFRA1 GFRA2 GFRAL GGH GKN2 GLCE GLO1 GLRX2 GLTPD2 GNLY GNMT GNPTG GNRH2 GP1BA GP5 GP6 GPC1 GPC5 GPNMB GPX7 GRAMD1C GRN GSN GSTA1 GSTM3 GSTO1 GSTP1 GZMM H6PD HBZ HDGF HDHD2 HGFAC HIBCH HP HPGDS HPSE HPX HS6ST1 HSD17B14 HSP90B1 HSPB1 ICAM1 ICAM5 ICOSLG IDO1 IDUA IFI16 IFNAR1 IFNLR1 IGDCC4 IGF2R IGFBP5 IGFBP7 IGFLR1 IGLL1 IL10RB IL11RA IL12B IL12RB2 IL15RA IL16 IL17RA IL17RB IL17RD IL18 IL18R1 IL18RAP IL1R1 IL1R2 IL1RAP IL1RN IL23R IL27RA IL36R IL5RA IL6ST IL7 IL7R INPP5B ISG15 ISLR2 ITIH2 ITIH5 JAM3 KDR KIAA1549L KIAA2013 KLK10 KLK13 KLK7 KLK8 KNG1 LAG3 LAMC2 LANCL1 LCT LEAP2 LECT2 LEPR LGALS2 LGALS3 LGALS3BP LGALS4 LGALS9 LGMN LHB LILRA3 LILRA4 LILRA5 LILRA6 LILRB1 LILRB2 LILRB5 LIPN LMAN2L LMNB1 LPA LRIG3 LRP11 LRP12 LRP8 LRPAP1 LRRC15 LRRC4C LRRN1 LSAMP LY9 LYVE1 MAN1A2 MAN1C1 MAN2B2 MANBA MANF MANSC1 MANSC4 MAPKAPK2 MATN4 MBL2 MCAM METTL24 MFAP2 MFGE8 MGAT2 MGAT4B MGP MIA MMP1 MMP10 MMP12 MMP7 MMP8 MMP9 MRC2 MSMB MTHFS MTRF1L MXRA7 MYORG NAAA NAGK NAGPA NCAM1 NCAM2 NEGR1 NELL1 NEO1 NFASC NID2 NMB NMRAL1 NOG NPNT NPPB NPTX1 NPTXR NPW NQO1 NRP1 NRP2 NT5C NTM NTN1 NTN4 NTNG1 NTRK3 NUDT12 NUDT9 OAF OAS1 OBP2B OLFM1 OLFM2 ORM1 OSCAR OSMR OXT PAM PATE4 PCBD1 PCDH9 PCOLCE PCSK1 PCSK9 PCYOX1 PDCD1LG2 PDCD5 PDE5A PDGFD PDIA5 PDLIM4 PEAR1 PEBP1 PENK PF4V1 PGLYRP1 PGLYRP2 PGM1 PI3 PIP PKDCC PLA2G2A PLA2R1 PLAT PLAU PLAUR PLEKHA7 PLG PLXNA1 PLXNB2 PLXNC1 PNLIPRP2 POFUT1 POFUT3 POGLUT1 POGLUT3 POMGNT2 POSTN PPA1 PPID PPIE PPT1 PRCP PRDX6 PREP PROK2 PRSS22 PRSS57 PRXL2A PSAP PSAPL1 PSMB1 PTGDS PTGFRN PTGR1 PTHLH PTN PTPRU PXDN PYY PZP QDPR QPCT QPCTL QSOX1 QSOX2 RAB6B RARRES1 RARRES2 RBP4 RECQL REG1A REG3G REG4 RELT RET RETN RFESD RGMA RGMB RIDA RMDN1 RNASE1 RNASE2 RNASE3 RNASE4 RNASE6 RNPEP ROR1 RPN1 RRM2B RSPO3 RSPO4 RTN4R S100A4 S100A7 SCARF1 SCARF2 SCG3 SCUBE1 SECTM1 SELL SELP SELPLG SEMA3C SEMA3E SEMA3G SEMA4C SEMA4D SEMA5A SERPINA1 SERPINA11 SERPINA3 SERPINA4 SERPINE2 SERPINF1 SERPINF2 SFRP4 SFTPB SHANK3 SHBG SHMT1 SIGLEC14 SIGLEC6 SIGLEC7 SIGLEC9 SIRPA SIRPB1 SIRPG SLAMF7 SLITRK3 SMOC1 SMPD1 SNCA SOD3 SPARCL1 SPATA20 SPINK1 SPINK2 SPINK5 SPINK6 SPINT2 SPINT3 SPOCK2 SPOCK3 SPON1 SPON2 ST3GAL1 ST3GAL6 SULT2A1 SVEP1 SWAP70 TAPBPL TCN1 TCN2 TEK TEPSIN TF TFF1 TGFB1 TGFBI THBS2 THBS4 THSD1 TIE1 TIMP2 TIMP3 TIMP4 TIRAP TMEM132A TMEM132C TMEM132D TMEM190 TNFAIP6 TNFRSF10B TNFRSF11A TNFRSF19 TPST1 TPST2 TREM1 TREM2 TREML1 TXNDC15 TYMP TYRO3 UBASH3B UCMA ULBP3 UNC5D UROS UST VAV1 VEGFA VEGFC VIT VSIR VWA2 VWC2 WARS1 WFDC1 WFDC5 WFIKKN1 WFIKKN2 XCL1 XXYLT1 ZG16B
Column: 42003_2024_7403_MOESM4_ESM.xlsx-4-Supplementary_Table_4_Result_of_the_primary_proteome-wide_MR_of_SCC

Genes (651): ACHE ACP1 ACP5 ADA2 ADAM12 ADAM19 ADAM22 ADAM23 ADAMTS13 ADGRE2 ADH4 ADH5 ADH7 ADIPOQ ADM AFP AGT AHSG AKR1B1 AKR1C1 AKR7A2 ALCAM ALDH3A1 ALPG AMY1A AMY2B ANG ANGPTL1 AOC1 AP1G2 APCS APMAP APOA1 APOA5 APOB APOBEC3G APOF APOH APOL1 ARFIP1 ARHGAP1 ART3 ART4 ASIP ASPH ASPN ATP1B2 AZU1 B3GALT6 B3GLCT B3GNT8 B4GALT1 B4GALT2 B4GALT6 BCAN BOC BPI BPIFA2 BPIFB1 BPNT2 BST1 BTD BTNL8 C1QC C1QL1 C1QTNF3 C1QTNF5 C1RL C1orf56 C3 C4BPA C5 C7 C9 CA1 CA10 CA13 CA3 CA6 CA8 CACNA2D3 CALCOCO2 CAPG CAPN1 CASP3 CBLN4 CBR1 CBR3 CCDC126 CCL14 CCL15 CCL16 CCL18 CCL23 CCL25 CCL27 CCL3L1 CCL4 CCL4L1 CCL5 CCL8 CCN2 CCN4 CCN5 CCNH CD14 CD177 CD200R1 CD274 CD300A CD300C CD300E CD33 CD55 CD59 CD5L CD7 CD8A CDCP1 CDH11 CDNF CDON CEL CFH CFHR1 CFHR4 CFHR5 CFI CHIT1 CHL1 CHRDL2 CHST9 CKM CLEC11A CLEC1B CLEC3B CLEC4C CLIC5 CLMP CLN5 CLPS CNDP1 CNP CNTFR CNTN1 CNTN2 CNTN4 CNTN5 CNTNAP2 COCH COL15A1 COL18A1 CP CPA4 CPB2 CPM CPQ CPZ CREG1 CRHBP CRISP2 CRISPLD2 CRLF1 CROT CRTAC1 CRTAM CRYZ CSF1 CSF2RB CSGALNACT2 CST1 CST2 CST3 CST4 CST5 CST6 CST7 CTRB1 CTSC CTSD CTSF CTSH CTSS CXCL10 CXCL11 CXCL6 CYB5D2 CYTL1 DCBLD2 DEFB1 DEFB104A DKK2 DKK3 DLK1 DLL1 DNAJC30 DNER DPEP1 DPP7 DPT DSC2 DSG2 DUT DYNLL2 EBI3 ECH1 EDAR EFEMP1 EGF EMILIN3 ENDOU ENPP5 ENPP7 ENTPD1 ENTPD5 EPHB2 ERAP1 ERAP2 ERLEC1 ERO1B ESAM ESD F10 F11 F13B F7 FABP1 FAH FAM151A FAM171B FAM20A FAM3B FAM3D FCER2 FCGR2B FCGR3B FCN1 FCN2 FCN3 FCRL3 FCRL4 FCRL6 FETUB FGF2 FGFBP3 FGFR3 FGL1 FKBP7 FLRT2 FLRT3 FLT4 FMOD FN1 FRZB FSTL1 FTCD FUT3 FUT5 FUT8 GAA GALNT16 GALP GDI2 GFRA1 GFRA2 GFRAL GGH GKN2 GLCE GLO1 GLRX2 GLTPD2 GNLY GNMT GNPTG GNRH2 GP1BA GP6 GPC1 GPC5 GPNMB GPX7 GRAMD1C GRN GSN GSTA1 GSTM3 GSTO1 GZMM H6PD HAVCR2 HDGF HDHD2 HGFAC HIBCH HP HPGDS HPSE HPX HS6ST1 HSD17B14 HSP90B1 HSPB1 ICAM1 ICAM5 ICOSLG IDUA IFI16 IFNLR1 IGDCC4 IGF2R IGFBP7 IGFLR1 IGLL1 IL10RB IL11RA IL12B IL12RB2 IL15RA IL16 IL17RA IL17RB IL17RD IL18 IL18R1 IL18RAP IL1R1 IL1R2 IL1RAP IL23R IL5RA IL6ST IL7 IL7R INPP5B ISG15 ISLR2 ITIH2 ITIH5 KDR KIAA1549L KIAA2013 KLK10 KLK13 KLK8 KLRB1 KNG1 LAG3 LAMC2 LANCL1 LCT LEAP2 LECT2 LEPR LGALS2 LGALS3 LGALS4 LGMN LHB LILRA3 LILRA5 LILRA6 LILRB2 LIPN LMAN2L LMNB1 LPA LRIG3 LRP11 LRP12 LRP8 LRRC15 LRRC4C LRRN1 LSAMP LY9 LYVE1 MAN1A2 MAN1C1 MAN2B2 MANBA MANEA MANSC1 MAPK13 MAPKAPK2 MATN4 MBL2 MCAM METTL24 MFAP2 MFGE8 MGAT2 MGAT4B MGP MIA MMP1 MMP10 MMP12 MMP7 MMP8 MMP9 MPO MRC2 MSMB MTHFS MTRF1L MXRA7 MYORG NAAA NAGK NAGPA NCAM1 NCAM2 NCR1 NEGR1 NELL1 NEO1 NFASC NID2 NLGN2 NMB NMRAL1 NOG NPNT NPPB NPTX1 NPTXR NPW NQO1 NRP1 NRP2 NT5C NTM NTN1 NTN4 NTNG1 NTRK3 NUDT12 NUDT9 OAF OAS1 OBP2B OLFM1 OLFM2 ORM1 OSCAR OSMR OXT PAM PATE4 PCBD1 PCDH9 PCOLCE PCSK1 PCSK9 PCYOX1 PDCD1LG2 PDCD5 PDE5A PDGFD PDIA3 PDIA5 PDLIM4 PEAR1 PEBP1 PENK PF4V1 PGLYRP1 PGM1 PI3 PIANP PIP PKDCC PLA2G2A PLA2R1 PLAT PLAU PLEKHA7 PLG PLXNB2 PLXNC1 PNLIPRP2 POFUT1 POGLUT1 POGLUT3 POMGNT2 POSTN PPA1 PPID PPIE PPIL1 PPT1 PRCP PRDX6 PREP PROK2 PRSS22 PRSS57 PRTN3 PRXL2A PSAP PSAPL1 PSG3 PSG4 PSMB1 PTGDS PTGFRN PTGR1 PTHLH PTPRU PYY PZP QDPR QPCT QPCTL QSOX1 QSOX2 RAB6B RARRES2 RBP4 RECQL REG1A REG3G REG4 RELT RET RETN RFESD RGMA RGMB RIDA RMDN1 RNASE1 RNASE2 RNASE3 RNASE4 RNASE6 RNPEP ROR1 RPN1 RRM2B RSPO3 RSPO4 RTN4R S100A4 S100A7 SCARF1 SCARF2 SCUBE1 SECTM1 SELL SELP SELPLG SEMA3C SEMA3E SEMA3G SEMA4C SEMA4D SEMA5A SERPINA1 SERPINA11 SERPINA3 SERPINA4 SERPINE2 SERPINF1 SERPINF2 SFRP4 SFTPB SHANK3 SHBG SIGLEC12 SIGLEC6 SIGLEC7 SIGLEC9 SIRPA SIRPB1 SIRPG SLAMF7 SLITRK3 SMOC1 SMPD1 SNCA SOD3 SPARCL1 SPATA20 SPINK1 SPINK2 SPINK5 SPINK6 SPINT2 SPINT3 SPOCK2 SPOCK3 SPON1 SPON2 ST3GAL1 ST3GAL6 SULT2A1 SVEP1 SWAP70 TCN1 TCN2 TEK TEPSIN TF TFF1 TGFBI THBS2 THBS4 THSD1 TIE1 TIMP2 TIMP3 TIMP4 TIRAP TMEM106B TMEM132A TMEM132C TMEM132D TMEM190 TNFRSF10B TNFRSF11A TNFRSF19 TPST1 TPST2 TREM1 TREM2 TREML1 TXNDC15 TYMP TYRO3 UBASH3B UCMA ULBP3 UNC5D UROS UST UXS1 VAV1 VEGFC VIT VSIR VWA2 VWC2 WARS1 WFDC1 WFDC5 WFIKKN1 WFIKKN2 XXYLT1 ZG16B
Column: 42003_2024_7403_MOESM4_ESM.xlsx-5-Supplementary_Table_5_Result_and_IV_SNPs_of_the_primary_proteome-wide_MR_of_MM

Paper: PMC11659389
